Paper: PMC12439196
Gene lists read by software from the paper's tables and supplementary files (Rummagene). Names were converted to human gene symbols, whatever the organism studied; row order is not kept.

Column: IID3-13-e70259.nxml-Table_2-Gene_nzme
Genes (10): CASP1, CCR1, CCR2, CCR5, CTSS, JUN, MMP9, PPARG, PTGS2, PTPRC
